Paper: PMC4985637
Source: Rummagene, which extracts columns of genes from supplementary tables. Genes are given as human symbols even where the study used another organism, and not in the table's order.

Column: srep31333.nxml--Gene
Caption: 5 (CLCN5), and so on. These genes were identified as differentially methylated after adjustment (**Table 3**)  Top 20 genes with high frequencies of methylation sitesCLCN5ARZNF75DNHSL2NHSHLA-DRB1MID1IP1DUSP9TSC22D3LONRF3
Genes (9): ARHGAP6, ARX, BCOR, EFNB1, FGF13, G6PD, IKBKG, PQBP1, TIMM17B

Column: srep31333.nxml--Gene_1
Genes (10): AR, CLCN5, DUSP9, HLA-DRB1, LONRF3, MID1IP1, NHS, NHSL2, TSC22D3, ZNF75D
